Paper: PMC2679989
Gene lists read by software from the paper's tables and supplementary files (Rummagene). Names were converted to human gene symbols, whatever the organism studied; row order is not kept.

Column: v1.xml-Table_1-HGNC-approved_symbol
Genes (20): CIITA, NAIP, NLRC3, NLRC4, NLRC5, NLRP1, NLRP12, NLRP13, NLRP14, NLRP2, NLRP3, NLRP4, NLRP5, NLRP6, NLRP7, NLRP8, NLRP9, NLRX1, NOD1, NOD2
